Paper: PMC3833110
Gene lists read by software from the paper's tables and supplementary files (Rummagene). Names were converted to human gene symbols, whatever the organism studied; row order is not kept.

Column: IJHT2013-578578.nxml--Gene_symbol
Caption: pathways of these genes were implicated in the development and progression of CVD. See **Table 1**  Genetic variants analyzedACEADD1ADRB2AGTAGTR1APOBCBSF2F5F7F12F13FGBGNASGNB3GP1BAGRK4/GPRK2LICAM 1ITGA2ITGB3LPLLTAMMP1MMP2MMP3MMP7MMP9MMP12MTHFRNOS3NPPAPAI1/SERPINE1PDE4DPON1RENSCNNIASELETFN
Genes (32): ACE ADD1 ADRB2 AGT AGTR1 APOB CBS F12 F2 F5 F7 FGB GNAS GNB3 GP1BA ITGA2 ITGB3 LPL LTA MMP1 MMP12 MMP2 MMP3 MMP7 MMP9 MTHFR NOS3 NPPA PDE4D PON1 REN SELE
